Paper: PMC11480206
Source: Rummagene, which extracts columns of genes from supplementary tables. Genes are given as human symbols even where the study used another organism, and not in the table's order.

Column: 41598_2024_Article_74009.nxml-Table_2-Symbol
Genes (7): DCAF5, IL12RB2, DOCK7, ZNF800, GHRL, CAND2, DCLRE1C

Column: 41598_2024_74009_MOESM1_ESM.docx-1-Symbol
Genes (76): ADM, KMT5B, NUF2, SACK1F, GHRL, HHLA2, RANBP1, TMEM167B, SFRP1, PDE4DIP, DCAF5, EMILIN1, ARHGAP36, HMGXB3, EVPL, IL12RB2, MXI1, FHOD1, LNP1, MYOC, ITGB7, RASL11A, ANAPC5, CPS1, ZDHHC4, GATC, DCLRE1C, ATAD1, CEP70, NIF3L1, OSTN, PPAT, SRGN, CAND2, ADGRA3, ATRAID, TBC1D4, SNX32, HIGD2A, TTF2, KLB, DPP8, CEP83, MEF2B, STARD8, RSAD1, ERGIC3, CX3CL1, LLGL2, DUT, TRADD, ANKFN1, ORMDL1, FLRT3, RNF157, GTF2I, NLRC5, CHLSN, HS3ST4, CIP2A, EFHD2, NSRP1, TOR3A, RAVER1, TOR1AIP2, CLEC18B, TCERG1L, DOCK7, NRIP1, TAMALIN, TAFA4, DLL4, ETNK1, ZNF800, NDE1, LIPA
